Paper: PMC10616189
Gene lists read by software from the paper's tables and supplementary files (Rummagene). Names were converted to human gene symbols, whatever the organism studied; row order is not kept.

Column: 42003_2023_5437_MOESM3_ESM.xlsx-Figure5a_unaligned-Unnamed_5; 42003_2023_5437_MOESM3_ESM.xlsx-Figure5c_unaligned-Unnamed_8
Caption: Supplemental Data
Genes (171): A1BG A2M ABCF1 ADIPOQ AFM AGT AHSG ALB AMBP APCS APOA1 APOA2 APOA4 APOB APOC1 APOC2 APOC3 APOC4 APOD APOE APOF APOH APOL1 APOM ATP11B ATP5F1A ATRN AZGP1 BCHE BTD C1QA C1QB C1QC C1R C1RL C1S C2 C3 C4BPA C4BPB C6 C7 C8A C8B C8G C9 CA1 CD14 CD5L CDC5L CETP CFB CFH CFHR1 CFHR2 CFHR4 CFI CFP CLEC3B CLU CNDP1 COL6A1 CP CPB2 CPN1 CPN2 CST3 CTTNBP2 DBH ECM1 EFEMP1 F10 F11 F12 F13A1 F13B F2 F5 F9 FBLN1 FCGBP FCN2 FCN3 FETUB FGA FGB FGG FN1 GC GP1BA GP5 GPLD1 GPX3 GSN HABP2 HBA1 HBB HBD HGFAC HP HPR HPX HRG IGF2 IGFALS IGFBP3 IGLL5 INPP5E ITIH1 ITIH2 ITIH3 ITIH4 JCHAIN KLKB1 KNG1 LBP LCAT LGALS3BP LOC102723407 LPA LRG1 LUM MASP1 MGP MMRN1 NPHP3 ORM1 ORM2 PCYOX1 PF4 PGLYRP2 PLG PLTP PON1 PON3 PPBP PRG4 PROC PROS1 PROZ PSMA4 PZP QSOX1 RBP4 SAA1 SAA4 SELENOP SELL SERPINA1 SERPINA10 SERPINA3 SERPINA4 SERPINA5 SERPINA6 SERPINA7 SERPINC1 SERPIND1 SERPINF1 SERPINF2 SERPING1 SHBG SLFN11 TF TFRC TGFBI TTR TYMP VARS1 VASN VTN VWF

Column: 42003_2023_5437_MOESM3_ESM.xlsx-Figure5a_aligned-Unnamed_5; 42003_2023_5437_MOESM3_ESM.xlsx-Figure5c_aligned-Unnamed_7
Caption: Supplemental Data
Genes (185): A1BG A2M ABCF1 ADIPOQ AFM AGT AHSG ALB AMBP APCS APOA1 APOA2 APOA4 APOB APOC1 APOC2 APOC3 APOC4 APOD APOE APOF APOH APOL1 APOM ATP11B ATP5F1A ATRN AZGP1 BCHE BTD C1QA C1QB C1QC C1R C1RL C1S C2 C3 C4BPA C4BPB C6 C7 C8A C8B C8G C9 CA1 CD14 CD44 CD5L CDC5L CETP CFB CFH CFHR1 CFHR2 CFHR4 CFHR5 CFI CFP CLEC3B CLU CNDP1 COL6A1 CP CPB2 CPN1 CPN2 CRTAC1 CST3 CTTNBP2 DBH DSP ECM1 EFEMP1 F10 F11 F12 F13A1 F13B F2 F5 F9 FBLN1 FCGBP FCN2 FCN3 FETUB FGA FGB FGG FN1 GC GP1BA GP5 GPLD1 GPX3 GSN HABP2 HBA1 HBB HBD HGFAC HP HPR HPX HRG IGF2 IGF2R IGFALS IGFBP3 IGLL5 IL1RAP INHBC INPP5E ITIH1 ITIH2 ITIH3 ITIH4 JCHAIN KLKB1 KNG1 LBP LCAT LDHB LGALS3BP LOC102723407 LPA LRG1 LUM MASP1 MGP MMRN1 MST1 NPHP3 NUP205 ORM1 ORM2 PCYOX1 PF4 PGLYRP2 PI16 PIGR PLG PLTP PON1 PON3 PPBP PRG4 PROC PROS1 PROZ PZP QSOX1 RBFA RBP4 SAA1 SAA4 SELENOP SELL SERPINA1 SERPINA10 SERPINA3 SERPINA4 SERPINA5 SERPINA6 SERPINA7 SERPINC1 SERPIND1 SERPINF1 SERPINF2 SERPING1 SHBG SLC25A5 SLFN11 TF TFRC TGFBI THBS1 TNNT3 TTR TYMP VASN VTN VWF
